Paper: PMC12756277
Gene lists read by software from the paper's tables and supplementary files (Rummagene). Names were converted to human gene symbols, whatever the organism studied; row order is not kept.

Column: 12982_2025_Article_1321.nxml-Table_1-Health_District_HD
Genes (5): HDAC2, HDAC3, HDAC4, HDAC5, HDAC6
